Paper: PMC7955145
Gene lists read by software from the paper's tables and supplementary files (Rummagene). Names were converted to human gene symbols, whatever the organism studied; row order is not kept.

Column: cln-76-2251.nxml--Patient_ID
Caption: inhibitor treatment history. Detailed gene mutation signatures of each patient are shown in Supplemental **Tables 2**  Gene mutation results of 40 patients according to 508 gene panel analysisPt. 12Pt. 15TP53CDK4EGFRPt. 19RB1CD22PIK3C2AEPHA5NEK11STAG2ATMPt. 21Pt. 22Pt. 23CREBBPTEKPIK3C3MPLPIK3C2GPt. 25CDKN2APt. 26APCMS4A1KEAP1IGF1RMLH3Pt. 28Pt. 31KMT2DCARD11EXT1TRAF7DNMT3ACCND3ERBB2TAF1Pt. 35PTCH1Pt. 39Pt. 42Pt. 44BRCA2DOCK2NTRK1ALKFGFR2Pt. 47BRCA1Pt. 50BRAFFGFR1NF1GOPCPt. 53KMT2CNFE2L3SMC1AFAT3SMAD4PRKCGPt. 63KRASTSC2Pt. 64Pt. 65PMS2TSC1PTENPt. 66Pt. 67Pt. 68METHER2Pt. 69MSH3ARPt. 70Pt. 71Pt. 72Pt. 73Pt. 74DPYDXPO1PRKAA1Pt. 75Pt. 76SETD2TNFAIP3Pt. 77Pt. 78Pt. 79Pt. 80Pt. 81Pt. 82Pt. 83Pt. 84
Genes (59): ALK, APC, AR, ATM, BRAF, BRCA1, BRCA2, CARD11, CCND3, CD22, CDK4, CDKN2A, CREBBP, DNMT3A, DOCK2, DPYD, EGFR, EPHA5, ERBB2, EXT1, FAT3, FGFR1, FGFR2, GOPC, IGF1R, KEAP1, KMT2C, KMT2D, KRAS, MET, MLH3, MPL, MS4A1, MSH3, NEK11, NF1, NFE2L3, NTRK1, PIK3C2A, PIK3C2G, PIK3C3, PMS2, PRKAA1, PRKCG, PTCH1, PTEN, RB1, SETD2, SMAD4, SMC1A, STAG2, TAF1, TEK, TNFAIP3, TP53, TRAF7, TSC1, TSC2, XPO1
